Source: Rummagene, which extracts columns of genes from supplementary tables. Genes are given as human symbols even where the study used another organism, and not in the table's order.

Genes (11): AGPAT4, COX6B1, DGAT2, DGKA, EGR1, HACD4, LPAR2, NDUFA1, NDUFAB1, RELA, TM7SF2
Column: toxins-16-00294.nxml-Table_5-Primer_Name

Paper: PMC11281666
